Gene lists read by software from the paper's tables and supplementary files (Rummagene). Names were converted to human gene symbols, whatever the organism studied; row order is not kept.

Genes (7): AURKA MYC PTEN RB1 TP53 AR ERG
Column: CJP2-4-103-s008.docx-2-Protein
Caption: Table S1. The clinical characteristics of the retrospective Northern Ireland patient cohort Table S2. Description of the prostate cancer datasets used in this study and their respective institutions Table S3. Immunohistochemistry conditions and antibodies used in this study Table S4. Table showing the definition of the expression score obtained for each TMA core based on Allred scoring criteria [23] Table S5. The individual hazard risk ratios (HR) of each gene from the 35‐gene signature in the Taylor's cohort[20]  Click here for additional data file

Genes (32): COX4I1 ACTA2 TOMM7 CCR6 TRPM4 RPS10 HGS SLC44A4 LRRC26 IFT38 RPS29 DOP1B CDC37 LILRB3 SUMF2 AKT1 RPL9 FASN MYH11 KLK3 SERPINB6 ATP9A TPT1 TPM2 CLTB VIPR1 ROCK2 ACTG2 PHGDH YIF1A RPS19 UBA52
Column: CJP2-4-103-s008.docx-4-Gene

Paper: PMC5903700
